Gene lists read by software from the paper's tables and supplementary files (Rummagene). Names were converted to human gene symbols, whatever the organism studied; row order is not kept.

Genes (242): ACBD6, ACP1, ACP5, ACRV1, ACTN2, ADM2, AGT, AKR1C4, ALDH5A1, AMIGO1, ANKRD1, APCS, APOE, APPL1, ARF3, ARF5, ARL3, AZGP1, BCAM, BCL2L1, BMP3, BPNT1, C1S, C4BPA, C6, CASP2, CCL1, CCL19, CCNB2, CD36, CD83, CDH2, CDK2AP2, CDKN1B, CDY1, CEACAM19, CFB, CFHR4, CLEC12A, CLEC2D, CLGN, CLK2, CLTC, CNDP2, CNMD, CNTNAP5, COL13A1, COL18A1, COXFA4L3, CPB2, CPOX, CR2, CRH, CRIPT, CRIPTO, CSRP2, CST1, CST2, CST8, CTSB, CUBN, CYP3A4, DCTN2, DEFB129, DEFB4A, DES, DLL4, DNAJB1, DSC1, DUS2, DUSP15, ECHS1, EDA, EDA2R, EMC1, EMC8, ENTPD5, EPO, EQTN, ESD, F13B, FABP4, FAHD1, FAM24B, FCER1A, FGF23, FLT3, FN1, FOLH1, FOXO3, FTCD, GHR, GHRH, GHRL, GLTPD2, GPD1L, GRHPR, GSTA3, HARS1, HAT1, HCK, HEPACAM2, HMGB1, HNF4A, HSCB, HSPE1, IFNA8, IFNAR1, IFNGR2, IGF1, IGF2, IGFALS, IGFBP1, IGFBP2, IGFBP3, IGFBP5, IGSF3, IL34, IL38, IL3RA, IMPA1, JPT1, JUN, KCNAB2, KCNMB3, KDSR, KIT, KLK10, KLK11, KLK12, KLK3, KYAT1, LCN10, LECT2, LIN7C, LRFN1, LRRTM1, LTBR, LTO1, MAP2K1, MAPK1, MED4, MMP12, MSMP, MTCP1, MUC16, MYBPC1, MYRF, NAMPT, NFKBIB, NIPAL4, NLGN3, NOVA1, NPS, OLFML1, OOSP2, PAFAH1B2, PARK7, PCDHGC3, PCOLCE2, PCSK2, PDHX, PEF1, PFDN5, PGLYRP1, PKP2, PLG, PODXL2, POGLUT3, PPCDC, PPP1R3B, PPP3R2, PRDM1, PREP, PROC, PRPF6, PRRG4, PSAP, PSG9, PSMB1, PSMD10, PSMD7, PTGES3, RAP2A, RBP7, RGS8, RPE, RPS27A, RPS4X, RPS5, RPS6KA6, S100A13, SCG5, SEL1L2, SEMA6B, SEMG1, SERPINF2, SET, SFTPD, SHBG, SHISA2, SIGLEC12, SLC27A2, SLC3A1, SLC6A14, SMURF2, SOD2, SPIN1, SPINK4, SSB, ST3GAL1, ST6GALNAC2, STAB2, STX7, SULT2A1, SYNCRIP, SYT5, TAC1, TAF10, TBCA, TBK1, THBS2, THSD7A, TIMD4, TIMM8A, TMEM87B, TNC, TNNT3, TOM1L2, TOMM20L, TPM2, ULBP3, UTS2, VLDLR, VSTM4, WBP2, WNT7A, YME1L1, ZAP70, ZG16, ZNF276, ZWILCH
Column: NEJM-2020-1916004-s2.xlsx-Table_S3A-Table_S3_-_Correlations_between_plasma_or_duodenal_proteins_with_LAZ
Caption: Click here for additional data file

Genes (353): ABHD10, ACAP2, ACBD6, ACOT8, ADAM22, AGGF1, AHCYL1, AK2, AKT2, AMIGO2, ANXA1, ANXA4, APCS, ARHGAP1, ARHGAP5, ARHGDIA, ARHGEF25, ARL14, ARL2BP, ASB9, ATF6B, ATP5F1B, ATP5PF, BAG4, BATF3, BLVRB, BPIFA1, BRD2, BRPF1, C1QL2, C1S, C1orf210, C1orf226, C3, CA11, CA6, CACYBP, CCN2, CCPG1, CCS, CD160, CD163, CD4, CD81, CDC37, CDH8, CDK2AP1, CDK2AP2, CDK8, CEBPA, CEBPB, CEBPG, CERT1, CFL2, CFLAR, CHCHD10, CLEC7A, CLGN, CLK2, CLPP, CMA1, COL6A1, COL6A3, CPLX1, CRADD, CREG1, CSDE1, CSMD1, CSN2, CSNK2A1, CSNK2A2, CSRP3, CST3, CST8, CSTL1, CUL3, CXCL14, CYTL1, DBI, DCAF5, DCTD, DDX19B, DERL1, DHPS, DHX9, DKK3, DKKL1, DLL1, DSTN, DTYMK, DUSP28, DYNLT1, EBAG9, ECI1, EDN2, EGFR, EIF2AK4, EIF3J, EIF4G2, EIF4H, ELL2, EPB41, EPB41L1, F11, FCAMR, FER, FERMT3, FGA, FGG, FGL1, FLT1, FOXRED1, FUT2, G3BP1, GAL3ST2, GALE, GFUS, GLA, GLB1, GLIPR1, GMFG, GORAB, GOSR2, GPC3, GPX1, GPX7, GRHPR, GRPEL1, GSTM3, GSTP1, H2AZ1, HAPLN1, HAVCR2, HBQ1, HDGF, HDLBP, HEXIM1, HMG20A, HMGCS2, HNF1A, HNRNPH1, HNRNPM, HPRT1, HSP90AA1, HSPA1A, HSPA1B, HSPA5, HTN1, IGBP1, IGFALS, IK, IL20, IL6, ILK, INSL6, INTS3, IRF1, ISCU, ITPKA, JUND, KCNIP4, KIR3DL3, KLK11, KLRC4, KNG1, KPNA4, KRT20, LANCL2, LBP, LDHA, LDLRAD4, LILRB3, LIMA1, LIN7C, LMAN2, LPCAT2, LRFN2, LRP1B, LRRC4B, LRRC59, LTB4R, LYZ, MAFG, MAGEA4, MAPK14, MAPK8, MED1, MGAT4B, MMRN2, MRPL14, MRPL21, MRRF, MSLN, MSN, MTX2, MYG1, NAB2, NAP1L1, NAP1L4, NCALD, NCF2, NCF4, NEFL, NEGR1, NEK7, NMRAL1, NNAT, NNMT, NRBP1, NXPH1, OAF, OBP2A, OGN, OLR1, OPCML, OXSM, PACSIN1, PAPOLG, PBRM1, PCBD2, PCDHGB1, PCK1, PDE2A, PDE4A, PDYN, PDZD7, PEBP1, PES1, PET117, PGAM2, PHF3, PIN1, PLA1A, PLA2G10, PLA2G2A, PLD3, PLEKHA4, PLXNA1, PMM1, PMVK, POLD4, PPIG, PPIL1, PPM1D, PPME1, PPP1R8, PQBP1, PRIM1, PRKCZ, PRL, PROS1, PSME1, PTGFRN, PTK6, PTP4A2, PTP4A3, PXDN, QPRT, RAB14, RAB21, RAC2, RALB, RANBP1, RBBP6, RBM17, RBM23, RBP7, RCAN1, RCN1, RGS7, RNGTT, RNPEP, RPLP2, RPRD1A, RPRD1B, RPS19, RPS6KA1, RPS6KA6, S100A10, S100A16, SAR1A, SBDS, SCARB2, SCGB1D2, SCO1, SDSL, SELENOM, SHBG, SHMT1, SIRPB2, SIRT2, SLC30A3, SLC30A5, SLC3A2, SLC5A8, SLC6A14, SLMAP, SMAD2, SMAD3, SNRPB2, SNU13, SNX1, SNX7, SORBS3, SORD, SOX2, SPART, SPOCK3, SPOP, SPTLC1, SRA1, SRL, SRP19, SSU72, STAT6, STK24, SYNE2, TAFA1, TBL2, TBP, TCP1, TENM2, THSD7A, TMEM87B, TMPO, TNFSF14, TOX3, TP53I3, TPD52L1, TPP1, TRADD, TRAPPC4, TRDMT1, TXLNA, TXNDC11, TXNDC15, UBC, UBE2C, UBE2D1, UBE2E1, UBE2G1, UBXN2B, UCN3, USO1, USP25, VAMP1, VPS25, VSIG1, VSIG2, WNT10A, WNT3A, ZAP70, ZG16
Column: NEJM-2020-1916004-s2.xlsx-Table_S3B-Table_S3_-_Correlations_between_plasma_or_duodenal_proteins_with_LAZ
Caption: Click here for additional data file

Genes (221): ACAA1, ACE, ACTN2, ADAMTSL1, ADH1C, ALDH1A1, AP2A2, APLP2, ARF1, ARFGAP2, ARHGDIB, ARPC1B, ASGR1, ATF6B, ATG4B, B3GALT6, BDNF, BGN, BOC, C11orf68, C18orf32, CAB39, CADM1, CAMP, CCL5, CCN4, CCS, CD14, CD37, CD40LG, CD58, CDC42, CDH6, CDH8, CES1, CIRBP, CLEC2A, CLEC4C, CLIC1, CLIC5, CNDP1, COX4I2, COX6A2, CPA4, CPB1, CPT1B, CRABP1, CRELD1, CRHBP, CRTAM, CTNNB1, CTSE, DCTD, DDX46, DERL1, DOC2B, DRG1, DSG1, DTX3L, DUSP15, ECEL1, EFNB2, EFNB3, EIF3G, EIF4A2, EIF4G2, EIF4H, ELAVL1, ENO1, EREG, ERP29, FABP6, FADD, FAIM, FAM171A1, FBP1, FDX2, FERMT3, FEV, FGFRL1, FHL1, FJX1, FLNA, FLRT2, FMOD, FOLH1, FOXJ2, FTCD, GABBR1, GAD1, GAS1, GDF11, GGA1, GGA3, GHRH, GMEB2, GNLY, GOLM1, GP6, GPNMB, GPR135, GRK2, HAPLN4, HTATIP2, HTN3, IBSP, ICAM5, IDO1, IFNA5, IGDCC3, IGF1R, IGFBP7, IL11RA, IL17B, IL27RA, IL37, INHBA, INSR, ITGB5, ITLN1, KARS1, KAZALD1, KERA, KIFBP, KLK11, KLK13, LAIR2, LDLRAP1, LILRB1, LRIG3, LRRC37A2, LTB4R, LYSMD3, LYSMD4, LYVE1, MAFG, MANF, MATN2, MCTS1, METAP1, MFAP2, MICALL2, MRPL14, MTAP, MUC16, MYL12B, MYL5, MYORG, NAIF1, NDUFAF8, NECTIN2, NECTIN4, NMT2, NRG4, NT5E, NTM, NTN1, NTN4, NTRK3, OSMR, OTC, PCBD1, PCDHB10, PCSK9, PDE4A, PDGFC, PDIA6, PDPK1, PGP, PHEX, PIGR, PLAU, PLAUR, PLD3, PLXNB3, PLXND1, PNLIP, POMK, PPP1CC, PPP1R1A, PRSS2, PRSS27, PSAT1, PSD2, PTTG1, PXDN, RHOA, ROBO1, ROR1, RYK, SAR1A, SCGB3A1, SERPINB4, SERPINB5, SHANK3, SLITRK5, STC1, STK17B, STX8, SYT5, TAGLN2, TALDO1, TFF2, THTPA, TMEM190, TNFAIP8, TNFRSF10A, TNFRSF11B, TNFRSF18, TNFRSF1A, TNFSF13B, TPPP2, TRAF1, TREM2, TREML1, USP8, VCL, VTI1A, YES1, ZFAND5, ZNF41
Column: NEJM-2020-1916004-s2.xlsx-Table_S4-Table_S4_-_Results_of_linear_modeling_of_interactions_between_IGF-1_and_plasma_proteins_fecal_biomarkers_on_LAZ
Caption: Click here for additional data file

Genes (144): ABO, AKR1C4, ALDH5A1, ALDOB, AMY2A, ANXA13, ARG1, ARG2, ASPN, BCHE, BGN, BLNK, C1QA, C3, C4A, CAMP, CCL21, CCL28, CD177, CEACAM8, CEL, CFB, CFHR2, CHI3L1, CKB, CMPK1, CNN1, COL6A3, COLEC12, CPM, CPNE1, CXCL1, CXCL13, CXCL2, CXCL6, DCN, DMBT1, DPT, EBI3, ELANE, ENPEP, ENSA, ERAP2, FABP2, FABP4, FAM3D, FCER2, FCGR2B, FCN2, FCRL4, FGA, FGF1, FGG, FGR, GCG, GIP, GOLM1, GREM1, GREM2, GSTZ1, H2AZ1, HDGFL3, HK2, HMGN1, HPGDS, HSPA13, HSPB6, HSPG2, ICOSLG, IFIT3, IL18, IRF4, ISG15, ITLN1, KCNE5, KERA, LBP, LCN2, LGALS2, LILRA3, LTF, LYVE1, MAGEA4, MATN2, MAX, MDGA1, MFAP4, MLN, MMP1, MMP12, MMP8, MPO, MTHFD2, NCF1, NELL2, NQO1, NT5E, NTM, OGN, OTC, PAPPA, PDLIM4, PGLYRP1, PILRA, PKP2, PLA2G2A, PLCG1, PNLIPRP2, PRSS1, PRSS2, PRSS57, PRTN3, PSMB4, REG3G, REG4, RETN, S100A12, S100A8, SEMA4A, SERPINB1, SERPINB5, SERPINC1, SERPING1, SFRP1, SIGLEC5, SIGLEC9, SPARCL1, SUB1, SULT2A1, SYK, TAFA3, TAPBPL, TCEAL3, TCL1A, TCN1, TCN2, TFF2, TGM2, TGM3, TNC, UGT1A6, VNN2, VWA2, ZG16
Column: NEJM-2020-1916004-s2.xlsx-Table_S7A-Table_S7_-_Duodenal_proteins_and_assigned_GO_Biological_Process_terms_in_Module_1
Caption: Click here for additional data file

Paper: PMC7289524
